Gene lists read by software from the paper's tables and supplementary files (Rummagene). Names were converted to human gene symbols, whatever the organism studied; row order is not kept.

Genes (15): CIRBP, CLK1, DDX46, FAM50A, HNRNPH1, HSPA1A, HSPA1B, HTATSF1, RBMX2, RNF40, SNRPB2, TCERG1, ZC3HAV1, ZCCHC10, ZMAT5
Column: Table_2.DOCX-0-Supplementary_Table_2_The_survival-associated_splicing_factors
Caption: 15 SFs were significantly related to the OS of ESCA patients (P < 0.05) (**Supplementary Table S2**)  The survival-associated splicing factors  Click here for additional data file

Genes (6): EFCAB10, ERBB2, HPS1, METTL26, TMPRSS4, UTRN
Column: fgene-11-00796.nxml--Gene
Caption: parent genes of AS events included in the ES prognostic predictor were shown in **Table 2**  Prognostic predictors for esophageal carcinomaERBB2C19orf82C16orf13UTRNTMPRSS4HPS1EFCAB10

Paper: PMC7387693
